Gene lists read by software from the paper's tables and supplementary files (Rummagene). Names were converted to human gene symbols, whatever the organism studied; row order is not kept.

Genes (5): CCL3L1 CCL5 CCR5 CX3CR1 MBL2
Column: v1.xml-Table_3-Gene

Paper: PMC4216611
